Gene lists read by software from the paper's tables and supplementary files (Rummagene). Names were converted to human gene symbols, whatever the organism studied; row order is not kept.

Genes (8): C12orf57 C5 C9 C7 C2 C6 C4A C3
Column: jmb-34-1-207.nxml-Table_2-Bacterial_isolate

Genes (7): C9 MAB21L3 DIO3 ACKR2 UBA7 C12orf57 DIO2
Column: jmb-34-1-207.nxml-Table_2-Bacterial_isolate_1

Genes (9): F9 F5 F8 F3 ATP5PF F7 F10 F2 F11
Column: jmb-34-1-207.nxml-Table_2-Bacterial_isolate_3

Paper: PMC10840485
